Gene lists read by software from the paper's tables and supplementary files (Rummagene). Names were converted to human gene symbols, whatever the organism studied; row order is not kept.

Genes (18): ABI2 AGT AHCY AKT3 ANO6 ARHGAP1 ATF2 ATP6AP1 BCL2 CD36 CDKN1A CLU DOK5 FLNA GP1BA GSN ILK ITGB1
Column: pone.0120153.s005.xls-Biofunctions_HR_vs_LR-Unnamed_7
Caption: associated with the displayed biofunctions at day 0 and day 28 is provided in **S4 Table**  Transcripts differing in mRNA abundance between HR and LR PBMC samples are enriched in certain biofunctions at day 0 and day 28.(XLS)  Click here for additional data file

Genes (22): AKT3 ARHGAP1 ATF2 BCL2 BMI1 BRCA2 CD36 CDKN1A CLU CX3CR1 F13A1 FGF13 FLNA GNAZ GP1BA GP1BB GP5 ITGA6 ITGB1 ITGB3 PECAM1 PF4
Column: pone.0120153.s005.xls-Biofunctions_HR_vs_LR-Unnamed_8

Genes (23): APLP2 ARHGAP6 BCL2 BRCA2 CAV1 CD22 CDC42BPB CLU CX3CR1 FGF3 GNAZ GP1BA GP5 GP6 GSN ILK IRAK1 ITGB1 ITGB3 PECAM1 PF4 PROS1 STAM
Column: pone.0120153.s005.xls-Biofunctions_HR_vs_LR-Unnamed_9

Genes (25): APPL1 ATF2 CAV1 CD36 CDKN1A CX3CR1 ELF3 ESR1 FGF3 GNAZ GP1BA GP5 GP6 GSN ILK ITGA2B ITGB1 ITGB3 MYLK PECAM1 PF4 PPARG PTPRJ SELP TAL1
Column: pone.0120153.s005.xls-Biofunctions_HR_vs_LR-Unnamed_10

Genes (30): ARHGEF12 BCL2 CDK2 EHD4 FGF13 FGF3 FLNA GNAZ GP1BB GP6 GSN GUCY1A1 GZMB ILK ITGA2B ITGA6 ITGB1 ITGB3 LPAR1 PECAM1 PF4 PODXL PPARG PRDX6 PRKCA RGS1 SELP SPRED2 TGM2 TLN1
Column: pone.0120153.s005.xls-Biofunctions_HR_vs_LR-Unnamed_11

Genes (22): BCL2 CDC42BPB DNMT3B ESR1 GNA12 GNAZ GPR39 GSN GZMB ILK ITGA2B ITGB1 ITGB3 MYLK PELI2 PF4 PRKCA PROS1 SELP SERPINB2 TGM2 TREML1
Column: pone.0120153.s005.xls-Biofunctions_HR_vs_LR-Unnamed_12

Genes (24): CDKN1A ESR1 FLNA GP1BA GUCY1A1 GZMB HPSE ILK ITGA6 ITGB1 ITGB3 MYLK PECAM1 PF4 PRKCA PTPRJ RAB27A RYK SELP SERPINB2 STAM TAL1 TLN1 TUBB1
Column: pone.0120153.s005.xls-Biofunctions_HR_vs_LR-Unnamed_13

Genes (20): CX3CR1 GSN GUCY1A1 ILK ITGA2B ITGA6 ITGB1 ITGB3 MYLK NCK2 PF4 PRKCA PTPRJ SELP SERPINE1 TGM2 TLN1 TM4SF1 TUBB1 ZBTB16
Column: pone.0120153.s005.xls-Biofunctions_HR_vs_LR-Unnamed_15

Genes (14): EBF3 GZMB HEYL ILK ITGA6 ITGB1 ITGB3 NCK2 NRP1 PTPRJ RAB4A RGS1 SELP ZEB2
Column: pone.0120153.s005.xls-Biofunctions_HR_vs_LR-Unnamed_16

Genes (18): ELF3 FGF13 HLA-DQB1 ILK ITGA2B ITGB1 ITGB3 KALRN MYLK NRP1 PF4 PRKCA RAB27A RGS1 SELP SEPTIN5 SERPINE1 SPRED2
Column: pone.0120153.s005.xls-Biofunctions_HR_vs_LR-Unnamed_17

Genes (17): FGF13 FGF3 ITGA6 ITGB1 ITGB3 KIF13B LPAR1 NRP1 PF4 PODXL PRKCA RAB27A SELP SERPINE1 STAT5A TGM2 TREML1
Column: pone.0120153.s005.xls-Biofunctions_HR_vs_LR-Unnamed_18

Genes (12): CNMD GNAZ GP1BA KALRN MAP1B MYLK PRKCA RAB27A RGS1 SCN2B SERPINE1 TLN1
Column: pone.0120153.s005.xls-Biofunctions_HR_vs_LR-Unnamed_21

Genes (12): GP1BA GP6 KIF13B LTBP1 MYCT1 NCK2 PF4 PTPRJ RGS1 SCN2B SELP SLC6A4
Column: pone.0120153.s005.xls-Biofunctions_HR_vs_LR-Unnamed_22

Genes (9): ADGRG1 GSN MAP1A MYOM1 PITX2 PLEKHO1 PRKCA SERPINE1 TGM2
Column: pone.0120153.s005.xls-Biofunctions_HR_vs_LR-Unnamed_24

Genes (10): GSN GUCY1A1 MAP1B NDP PODXL PPARG PTPRJ TGM2 TLN1 WASF3
Column: pone.0120153.s005.xls-Biofunctions_HR_vs_LR-Unnamed_25

Genes (8): GZMB HPSE NRP1 PDLIM5 PTPRJ RGS1 RHOU ZBTB16
Column: pone.0120153.s005.xls-Biofunctions_HR_vs_LR-Unnamed_27

Genes (6): ITGA6 ITGB1 PTPRJ RHOU TAL1 TLN1
Column: pone.0120153.s005.xls-Biofunctions_HR_vs_LR-Unnamed_31

Genes (19): ARHGEF12 ATF2 CAPN8 CAPN9 CAV1 ESR1 FLNA GNA12 GNAI1 GNAZ GNB1L GNG11 GNG12 GUCY1A1 ITGA6 PHKB PPP3CB PRKAR2B PRKCI
Column: pone.0120153.s004.xls-Can_Pathways_HR_vs_LR-Unnamed_8
Caption: mediated by ‘coping group’ were examined in detail at all sampling points (Table 1, **S3 Table**)  Transcripts differing in mRNA abundance between HR and LR PBMC samples are enriched in certain canonical pathways at day 0, day 14, day 28, and day 140.(XLS)  Click here for additional data file

Genes (20): CAPN9 DUSP18 GNA12 GNAI1 GNAZ GNB1L GNB5 GNG11 GNG12 GUCY1A1 ILK IRAK1 ITGA2B LPAR1 PHKA2 PRKACB PRKAR2B PRKCA PRKCI TEK
Column: pone.0120153.s004.xls-Can_Pathways_HR_vs_LR-Unnamed_9

Genes (19): CAV1 FLNA GNAI1 GNAZ GNB1L GNB5 GNG11 GNG12 IRAK2 ITGA2B ITGB1 ITGB3 MYL2 PHKB PIK3R1 PRKACB PRKAR2B PRKCA PYGL
Column: pone.0120153.s004.xls-Can_Pathways_HR_vs_LR-Unnamed_10

Genes (13): MYH4 MYL12A MYL2 MYL9 MYLK NCK2 PLD3 PRKAR2B PRKCA PRKCB PRKCE PRKCI RHOU
Column: pone.0120153.s004.xls-Can_Pathways_HR_vs_LR-Unnamed_14

Genes (15): MYL12A MYL9 MYLK NCK2 PDE1C PIK3R1 PIP4K2A PRKCA PRKCB PRKCE PRKCI PTPRJ PYGL RHOU TEK
Column: pone.0120153.s004.xls-Can_Pathways_HR_vs_LR-Unnamed_15

Genes (11): MYLK NCK2 PDE3A PIP4K2A PRKCA PRKCB PRKCE PRKCI PYGL RHOU TLN1
Column: pone.0120153.s004.xls-Can_Pathways_HR_vs_LR-Unnamed_16

Genes (8): PHKA2 PIK3R1 PRKACB PRKCE PRKCI RHOU TTN TUBA4A
Column: pone.0120153.s004.xls-Can_Pathways_HR_vs_LR-Unnamed_18

Genes (434): ABHD16A ABI2 ACER2 ACTR2 ADAT2 ADCY6 AGPAT1 AIG1 AK9 AKT3 ALG14 ANKH ANKRD6 AOAH APLP2 APOBEC1 ARGLU1 ARHGAP10 ARHGAP6 ARHGEF12 ARID1B ARL17A ARMH1 ASB4 ASTN2 ASXL2 ATF2 ATP1B4 ATP6AP1 ATRNL1 AVIL AWAT2 AXL BCHE BCL2 BIVM BMERB1 BMP8A BPNT2 BRCA2 BTD BTG4 BTNL2 C10orf88 C1GALT1 C1QTNF6 C1orf167 C1orf54 C1orf74 CAPN5 CAPN9 CCDC116 CCHCR1 CD163L1 CD200 CD36 CDC42BPB CDKN1A CDV3 CETN2 CFAP65 CHDH CHMP3 CHST3 CIDEB CILK1 CIMIP1 CKLF CLDN12 CLMP CLU CLYBL CNST COBL COLQ COQ8B CORO1C CORO6 COX7C CPEB1 CRACD CREBL2 CRISPLD2 CROT CRYGS CSN1S1 CTDSPL CTIF CTNND2 CWH43 CYP21A2 CYP3A7 CYP4V2 DAAM2 DAB1 DGAT2 DNASE1L1 DOC2A DOCK3 DPM1 DRC1 DRC9 DRGX DSC2 DUOX1 DUSP3 EAF1 ECM1 EEF1G EFR3A EGR4 EHD4 ELAPOR1 ELK4 ENPP4 ERICH1 ESR1 F11R F13A1 F5 FAM149A FAM178B FAM217B FBLIM1 FBXO16 FBXO22 FBXO40 FEM1B FERMT3 FGD5 FGF17 FGL1 FHL1 FLNA FMOD FOXP1 FUCA2 FUT4 FXYD7 G6PC1 GABRA1 GABRQ GAREM2 GAS2 GET4 GLMP GNA12 GNAI1 GNAZ GNB5 GP1BA GP1BB GP5 GP6 GPAT4 GPHN GPR65 GPRIN3 GRAMD2A GSN GTF2IRD2 GUCA2B GUCY1A1 HEPH HGSNAT HLA-DQB1 HMGXB4 HOXB3 HPRT1 HPSE HSD17B14 HSD3B2 HUNK IFI27 IGF2BP2 IGSF1 IL18R1 IL5RA IL9R ILK INTS2 IPO7 ITGA2B ITGB1 ITGB3 ITIH6 KALRN KATNAL2 KCNJ10 KDELR2 KIAA0930 KIF13B KMO KPNA7 KRTAP26-1 LACTBL1 LALBA LAMA2 LHFPL2 LIAS LPAR1 LRPPRC LRRC37A3 LRRC8B LRRN1 LRRN4 LTBP1 LY6G6F LYST MALT1 MAN2A1 MAP1A MAP1B MAPK4 MAPRE2 MATN4 MBTD1 MCOLN3 MDFIC MEGF8 MEMO1 MFSD2B MICU1 MID1 MINDY1 MPHOSPH9 MPL MRM3 MRPS6 MTPN MYCT1 MYL2 MYL9 MYLK MYLK4 MYO9A N4BP2L1 NAPA NBEA NCK2 NCKAP1 NEURL1B NFKBIL1 NMNAT2 NR4A3 NRG3 NRGN NRP1 NSL1 ODF4 OPHN1 OPN1MW OR1N1 OR5K4 OR6B1 OR7D4 OTULIN PABIR3 PABPC5 PAG1 PAPSS2 PARG PARP16 PARVB PAX8 PCSK2 PDE1C PDE3A PDK3 PDLIM1 PDLIM5 PECAM1 PEG3 PHGDH PHKA1 PHKB PHLDA1 PIK3R1 PIP4K2A PIP4P2 PIR PITPNM2 PKIB PLA2G4E PLD3 PLEKHO1 PLET1 PLVAP PNLIPRP3 POM121 PPARGC1A PRDM10 PRDX6 PRKACB PRKAR2B PRKCA PRKCB PRKCE PRKCI PROS1 PRRX2 PRSS12 PTPN2 PTPRJ PYGL RAB11FIP2 RAB38 RALBP1 RANBP17 RASGRP1 RBPMS2 RELT RGL1 RGS18 RHEB RHOBTB1 RHOU RILPL2 RNF113A RNF150 ROS1 RYK S100A13 S1PR1 SACM1L SAMM50 SDK1 SDR42E2 SEC16B SEL1L3 SELP SENP2 SEPSECS SERPINB10 SERPINB2 SETD7 SEZ6L2 SFXN3 SH3BGR SHCBP1 SHTN1 SIX4 SLA2 SLAMF7 SLC17A4 SLC22A1 SLC24A3 SLC26A9 SLC35B4 SLC37A2 SLC39A6 SLC44A1 SLC4A11 SLC6A4 SLC7A9 SMPDL3B SMYD5 SNX9 SOD1 SORCS1 SORT1 SPATA20 SPHK2 SPRED2 SRSF1 STAB2 STAM STIP1 SULF1 SULF2 SYNE1 SYT16 TACC2 TAF6L TAL1 TBC1D5 TCTN1 TEK TESK2 TGFB1I1 TGM2 TLN1 TM7SF3 TMEM107 TMEM128 TMEM14A TMEM220 TMEM268 TMLHE TMPRSS9 TNNI2 TNNT1 TNS3 TOPAZ1 TPX2 TREML1 TRIQK TSPAN18 TSPAN9 TTC7B TTC9 TTR TTYH3 TUBA1A TUBA4A TUBB1 TXNRD3 UBASH3B UBE2Q1 UNC13B UTP6 VWF WNT7A WWC2 XIRP2 XK XPNPEP1 YPEL2 ZBTB16 ZBTB44 ZC3H12C ZDHHC2 ZFHX3 ZFP30 ZMAT1 ZMAT5 ZNF211 ZNF235 ZNF26 ZNF391 ZNF449 ZNF471 ZNF546 ZNF649
Column: pone.0120153.s003.xls-GROUP_HR_vs_LR-Unnamed_4
Caption: of probe-sets differing in their mRNA abundance by both coping group and sampling points (**S2 Table**)  Transcripts differing in mRNA abundance between HR and LR PBMC samples.(XLS)  Click here for additional data file

Genes (394): ABHD16A ACTR2 ACY1 ADAT2 ADCY1 ADCY6 ADCYAP1R1 AFG3L2 AGPAT1 AGT AIG1 AKT3 ALDH18A1 ALG14 AMER1 ANKH ANO6 APAF1 APEX1 APLP2 ARGLU1 ARHGAP10 ARHGAP6 ARHGEF12 ARL2BP ASB7 ASIC3 ASXL2 ATF2 ATP6AP1 BCL2 BHMT BLTP3B BMI1 BMP8A BRCA2 BTBD8 C10orf88 C1QTNF6 C1orf54 C1orf74 CA11 CAB39 CAPN5 CAPN8 CAPN9 CAPRIN1 CAV1 CAVIN2 CBLN2 CCDC33 CCDC50 CCHCR1 CCL25 CD22 CD36 CD46 CD59 CDK2 CEP170 CETN2 CFAP36 CFAP65 CHST3 CIDEB CILK1 CLMP CLU CLYBL CMC2 CMPK1 CNKSR2 CNMD CNST COL2A1 COL6A3 COLQ COX7C CRCP CRISP2 CROT CRYGS CSN2 CSNK2B CTDSPL CTNND2 CXorf66 CYP8B1 DDN DGAT2 DNAAF9 DNASE1L1 DNMT3B DOC2A DRC1 DRGX DSC2 DUOX1 DUSP18 DYNLL2 DYRK3 EAF1 EFHD1 EGFL8 EGR4 EHD4 EIF5A2 EPRS1 ESR1 EZHIP F13A1 FABP1 FAIM2 FAM149A FAM178B FAM217B FBXO16 FGF17 FHL3 FLNA FMNL2 FNDC4 FOXP1 FXYD7 FYRD1 GABRA1 GFRAL GLI3 GNA12 GNAZ GNB1L GNG12 GP1BA GPR137C GPR161 GPRIN1 GPSM3 GRAMD2A GRB14 GUCY1A1 H2AZ1 HACD3 HAUS7 HAVCR1 HEPH HERPUD1 HEYL HLA-DQB1 HPRT1 HSF2 HUS1 ID4 IFT22 IFT56 IGF2BP2 IL5RA IPMK IRAK2 ITGA2B ITGB1 JAM3 KALRN KCNA5 KCND3 KCNIP2 KCNJ10 KIRREL2 KLHL36 KNL1 KRT222 KRT31 KRTAP26-1 LAMA1 LASP1 LHFPL2 LIMA1 LRRC37A3 LRRN1 LTBP1 MAGEB18 MAL2 MAN2A1 MAPRE2 MBTD1 MC4R MDFIC MEGF8 MID1 MINPP1 MKRN1 MOB1B MPP2 MPPED2 MRM3 MRPS6 MTARC1 MTMR12 MTPN MYCT1 MYH4 MYL12A MYLK MYO1C NBEA NCF1 NCK2 NCKAP1 NDUFB9 NEK6 NEURL1 NEURL1B NFASC NGEF NRF1 NRGN NRP1 NTAQ1 NUDCD1 NXPH2 OIT3 OR1F1 OR56B4 OR5B12 OR6B1 OR7D4 OR8B8 OR8J3 OSCAR PABIR3 PAPSS2 PARD3B PARP1 PCSK2 PDE3A PDK3 PDLIM1 PDLIM5 PECAM1 PEG3 PHACTR1 PHETA1 PHKA1 PHKA2 PHKB PHYHD1 PIP4K2A PIP4P2 PITPNM2 PITX2 PLA2G2C PLB1 PLD3 PLEKHA8 PLEKHO1 PM20D2 POLR1H POM121 POU3F3 PPARG PPARGC1A PPP1R11 PRAP1 PRDX6 PRKAR2B PRKCA PROS1 PRRC1 PTPRJ RAB22A RAB38 RAB7B RAD17 RALBP1 RANBP17 RBBP8NL RBM34 RBMX2 RBPMS2 RDH16 RDH5 RELT REPS2 RGL1 RGS18 RHBDL2 RHBDL3 RHOBTB1 RHOU RILPL1 RILPL2 RIPPLY3 RNF150 RPGRIP1 RPS24 SACM1L SBNO2 SCYL2 SDK1 SEC16B SELP SERPINB2 SEZ6L2 SH3BGR SI SLC18A2 SLC24A3 SLC2A12 SLC35B4 SLC39A14 SLC4A11 SLC5A1 SLC6A4 SLC7A4 SMG1 SMOX SMPDL3B SMYD3 SNAP25 SORCS1 SORT1 SPAG6 SPMIP3 SPOCK3 SPRED2 SPRR2G STAB2 STAG1 STAM STARD13 STAT5A STMN2 STRA8 SUSD4 SYNJ2 SYNPO TACC2 TAF11 TAF6L TAL1 TBC1D9 TCF4 TEK TEKT2 TESK2 THRAP3 TLN1 TLR1 TM4SF1 TM4SF4 TM7SF3 TMBIM6 TMEM107 TMEM14A TMEM215 TMEM273 TMEM47 TMLHE TMPRSS9 TNNI2 TPCN1 TRD TREML1 TTC7B TTC9 TTN TUBA4A TUBB1 TUSC3 TXNRD3 UTP6 UTS2 VAX2 VCL VIT VSIG10 VTI1A WDR26 WDR49 WDR64 WWC2 XIRP2 XK XPNPEP1 XYLT1 ZBTB16 ZC3H12C ZDHHC2 ZEB2 ZFP30 ZMAT5 ZNF211 ZNF382 ZNF567 ZSWIM6
Column: pone.0120153.s003.xls-day_0_HR_vs_LR-Unnamed_4

Genes (46): ABCB6 ADCY6 ATP10D ATP6AP1 ATRNL1 CRACD CRYGS DIXDC1 DTNB GAS2 GET4 GNA12 GPRIN3 HHLA1 ID3 IL18R1 IL23A IL33R ITGA3 KIAA0930 KMO LPAR3 LYST MAF N4BP2L1 NUP35 PCSK2 PLAU RAB11FIP2 RHEX SEMA3A SLAMF7 SLC37A2 SLC4A4 SMAGP SMPDL3B SOD1 SOX13 SPHK2 SYNE1 SYTL3 TMLHE TNFAIP3 TNS3 ZBTB16 ZNF462
Column: pone.0120153.s003.xls-day_14_HR_vs_LR-Unnamed_4

Genes (241): ABHD16A ABI2 ADCY6 ADGRG1 AGAP1 AGPAT1 AHCY AIG1 AKAP1 AKT3 ANK3 ANKH ANKRD22 APLP2 APPL1 ARHGAP10 ARHGAP6 ARHGEF12 ARL17A ASIC2 ATF2 ATP6AP1 BCL2 BEND3 BIVM BMP8A C1orf54 CAPN5 CCDC149 CCDC83 CCSAP CD320 CDC42BPB CDKN1A CENPT CHMP3 CLMP CLU CLYBL COLQ COQ8B COX7C CRACD CREG1 CTDSPL CTIF CTNND2 CX3CR1 DAAM1 DENND2C DOC2A DOK5 DPPA5 DRC1 EAF1 EBF3 EFCAB13 EGFL8 EHBP1L1 ELF3 ELK4 FAM149A FAM217B FGF13 FGF3 FHL1 FXYD7 GAREM2 GET4 GHITM GLMP GLRX5 GNAI1 GNAZ GNG11 GP1BA GP1BB GP5 GP6 GPR39 GSN GUCY1A1 GZMB GZMM H2BC21 HEPH HIBADH HPSE IGF2BP2 ILK IRAG1 IRAK1 ITGA2B ITGA6 ITGB1 ITGB3 KALRN KATNAL2 KIF13B LHFPL2 LIPH LPAR1 LPP LTBP1 LY6G6F LZTS2 MAMDC4 MAP1A MAP1B MAP1LC3A MAPRE2 MFSD2A MKI67 MKRN1 MNDA MROH2B MTPN MUC12 MYCT1 MYL2 MYLK MYOM1 NBEA NCK2 NDP NEURL1B NHERF1 NMNAT2 NRP1 OCRL OR1N1 OSBPL3 OTULIN PARP16 PCSK2 PDE3A PDK3 PDLIM1 PDLIM5 PEG3 PELI2 PF4 PHKA1 PIP4K2A PIP4P2 PITPNM2 PLEKHO1 PLVAP PODXL POPDC1 PRDX6 PRKAR2B PRKCA PROS1 PTPRJ PYGL RAB11FIP2 RAB27A RAB38 RAB4A RBAK REPS2 RGL1 RGS1 RHOBTB1 RHOU RILPL2 RNF150 RUVBL1 RYK SAP25 SCN2B SEC14L1 SEL1L3 SELP SENP2 SERPINB2 SERPINE1 SETD3 SFRP5 SFTA2 SH3BGR SH3BGRL2 SH3BP4 SHCBP1 SLC24A3 SLC40A1 SLC6A1 SLC6A4 SLFN14 SMOX SMPDL3B SMTN SOCS2 SORT1 SRSF12 STAM STMN4 STRIP2 SUSD1 SVIL TAL1 TBC1D32 TENM1 TESK2 TGM2 THSD7A TIGD6 TLN1 TM7SF3 TMEM107 TMEM117 TMEM140 TMEM14A TMEM237 TMEM244 TMEM268 TMEM71 TMSB15A TMUB2 TNIK TP53INP2 TPX2 TSPAN9 TTC7B TTC9 TUBA4A TUBB1 TXNRD3 UBE2D4 UTP15 VSTM2A WASF3 XK ZBTB16 ZDHHC2 ZNF211 ZNF235 ZNF239 ZNF391 ZNF649
Column: pone.0120153.s003.xls-day_28_HR_vs_LR-Unnamed_4

Genes (189): ABCG4 ADAMTS9 AKAP5 AKR1A1 ALX3 ANKRD22 ARID1B ARL17A ARMC8 ASNS ASPH ASXL2 ATAD2B ATM ATP1B4 B3GNT7 BCS1L BEST1 BSCL2 BUB1 C10orf88 C17orf78 C1orf141 C1orf167 C1orf74 C2CD5 CAPN9 CCDC116 CCDC170 CCDC60 CD200 CD69 CELF6 CFAP96 CILK1 CKM CLDN3 CMSS1 CMTM4 CORO6 COX10 CRTAC1 CRYZL1 CTNND2 DLGAP2 DNMT3B DPP10 DSC2 EEF1G ERICH1 FAM178B FBLIM1 FBXO11 FBXO22 FBXO36 FGD4 FOXP1 GNB1L GTF2IRD2 HABP2 HGSNAT HLF HMGB1 HOXB3 HSD17B14 HSD3B2 HTR2B IDS IGF1 IL18R1 IMMP2L KCNC2 KCNJ10 KCNK15 KCNK5 KCNMA1 KLHL27 KLK7 KRT34 LACTBL1 LARGE1 LNP1 LOXL4 LRPPRC LRRTM1 MAN2A1 MAP3K1 MARK2 MCCC2 MEMO1 METTL8 MICAL3 MLXIP MTERF2 NAA15 NKX2-5 NSL1 OPN1MW OR14J1 OR1F1 OR6T1 OR8I2 OTUD3 OTULIN OTULINL PABIR3 PAICS PARG PAX8 PAXBP1 PDIK1L PELO PIGA PIK3R3 PKIA PKIB PKN2 PLA2G2A PLET1 PNLIPRP1 PPP2R3A PPP3CB PRDM10 PRKCI PSMC4 PUS10 RNASE1 RNF113A RSPH4A RTP1 RUNX2 SAG SAYSD1 SCAI SEC13 SLA2 SLC25A14 SLC35F1 SLC39A6 SLC4A7 SLC7A4 SMAD2 SMARCA4 SMCO2 SMCO3 SOHLH1 SORCS1 SPATS1 SPO11 SRSF6 SS18 ST3GAL3 STIP1 SUCLA2 SULF2 SYNCRIP SYT16 TARDBP TAT TBC1D5 TCTN1 TEK TFF1 TMEM132D TMEM26 TMLHE TOR3A TRMT10C TRMT2B TTLL8 TTR UNC5CL USP16 USP24 USP37 VPS37A VPS50 WIF1 ZBTB44 ZCCHC4 ZFP30 ZNF18 ZNF211 ZNF235 ZNF248 ZNF507 ZNF546 ZNF891 ZSWIM3
Column: pone.0120153.s003.xls-day_140_HR_vs_LR-Unnamed_4

Paper: PMC4368799
